Paper: PMC12119974
Source: Rummagene, which extracts columns of genes from supplementary tables. Genes are given as human symbols even where the study used another organism, and not in the table's order.

Column: 41598_2025_Article_1986.nxml-Table_1-Positive-related
Genes (213): ABCG5, ABLIM3, ACOT12, ACOT4, ADCY1, ADH1C, ADH5, ALDH1A1, ANGPTL4, AQP6, ARRDC2, ATG7, BECN1, BNIP3, CBR1, CBS, CCKAR, CCKBR, CCN2, CD163, CHMP6, COBLL1, COQ7, COX5B, CREBBP, CRY1, CRYAA, CRYAB, CRYM, CYC1, CYP2E1, CYP2J2, CYP7A1, DBP, DECR1, DECR2, DLAT, DPP10, DPP4, DUSP1, EHHADH, EIF4EBP1, EIF4EBP2, ELOVL1, ELOVL4, ENPEP, EP300, EPB41, ERN2, ETFB, FAAH, FAM107A, FAM120B, FAP, FKBP5, FMO3, FOXA1, FOXA2, FOXC1, FOXC2, FOXD2, FOXD3, FOXD4L1, FOXE1, FOXI2, FZD1, GATA2, GATA3, GCLC, GPD2, GPR146, GYS2, H4C11, H4C12, H4C13, H4C14, H4C15, H4C16, H4C2, H4C3, H4C4, H4C5, H4C6, H4C8, H4C9, HACL1, HADHA, HCAR2, HDAC1, HDAC2, HERPUD1, HHAT, HK2, HKDC1, HSD17B2, HSF2, HSPB6, IFRD1, IGF1R, IGFBP2, INMT, INSR, INSRR, IRS1, IRS2, IRS4, ITCH, KCNA1, KCNA10, KCNA2, KCNA3, KCNA4, KCNA5, KCNA6, KCNA7, KLF10, KLF15, KLF9, LPIN1, MAP3K6, MAST1, MAST2, MAST3, MAST4, MAT1A, MCRIP2, MDH2, METTL21C, MGP, MTOR, NAT8, NDUFB5, NFE2, NFE2L1, NFE2L2, NFE2L3, NFKBIA, NR1I3, NTF3, PER1, PER2, PIK3C3, PIK3CA, PIK3CB, PIK3CD, PIK3CG, PIM3, PLA2G12A, PLCXD3, PLIN4, PLIN5, POR, PPARA, PPAT, PPP4R3A, PPP4R3B, PRDX1, PRDX2, PRDX4, PRKAA1, PRKAA2, RAB10, RAB5A, RAB5B, RAB5C, RAB7A, RBP7, RDH16, RGS16, RHBDD2, RHEB, RHEBL1, RHOBTB1, RPL31, RRAGA, RRAGB, SALL1, SC5D, SDS, SIRT1, SIRT2, SIRT3, SLC25A25, SLC25A42, SLC37A4, SMOC1, SP2, SP4, SP5, SPHK2, SRXN1, ST3GAL5, SULT1C2, SUN2, TMEM218, TNS2, TOB1, TP53I13, TSC2, TSC22D3, TXN, TXNDC8, UBE2L3, UCP2, ULK1, ULK2, USP2, VPS8, WEE1, WWP1, WWP2, ZBTB16, ZNF354A

Column: 41598_2025_Article_1986.nxml-Table_1-Negative-related
Genes (56): ACLY, ACTG1, ALAS2, AQP8, BMAL1, C9, CA3, CDC42EP2, CLDN1, COL15A1, COL3A1, CSTPP1, CYP2F1, DDI2, DHCR7, DNASE1L2, DPP9, EXTL1, FABP5, G0S2, G6PD, GCK, GHR, GTF2IRD1, HIPK2, HSD3B1, HSPA5, HSPB7, IFIH1, INHBE, INSIG1, IRF7, KNL1, LITAF, LY6E, MMP15, NR1D1, NTN3, PDIA3, PHF19, PHLDA1, PSMB8, PTPRJ, R3HDM2, SC5D, SCLY, SCRT1, SERPINH1, SLC10A2, SLC6A6, SREBF1, STAC3, TMEM132D, TNFSF10, TTLL12, ZFP64
